Paper: PMC7266817
Source: Rummagene, which extracts columns of genes from supplementary tables. Genes are given as human symbols even where the study used another organism, and not in the table's order.

Column: 41467_2020_Article_16584.nxml--Protein
Caption: In total, **3**  Top 10 DE Proteins in DCM vs Donor myocardiumFBLN5MFAP4TFVWFEFEMP1PLXDC2HSPG2FBLN1COL6A2MAP2K1
Genes (10): COL6A2, EFEMP1, FBLN1, FBLN5, HSPG2, MAP2K1, MFAP4, PLXDC2, TF, VWF

Column: 41467_2020_16584_MOESM5_ESM.xlsx-Sheet1-Protein
Caption: of the groups via principal component analysis (PCA) (Fig. 2a). In total, 185 and **3**  Supplementary Data 3
Genes (149): A1BG, A2M, ABI3BP, ACSL1, ACTN4, AFM, AKAP12, AKR1C1, ALB, ANKRD2, ANXA1, ANXA4, APEH, APOA1, APOA4, APOE, ARPC3, ARPC4, ASPN, ATP1A3, ATP1B1, ATP2A2, BAG3, BCAT2, BGN, C1QC, C2, C3, C4A, C6, C8A, CA4, CALD1, CAND1, CES2, CFH, CFI, COL14A1, COL18A1, COL1A1, COL1A2, COL3A1, COL5A2, COL6A1, COL6A2, CORO1C, CP, CPB2, CPNE3, CRYAB, CSDC2, CTTN, CYB5R3, CYLC1, DCN, DDAH2, DPYSL3, ECM1, EFEMP1, EIF1B, EMILIN1, EML5, ERLEC1, F9, FABP3, FBLN1, FBLN2, FBLN5, FBN1, FKBP9, FSCN1, GALT, GOT1, GPT, GSN, H1-10, HNRNPC, HPRT1, HPX, HRG, HSPA1B, HSPG2, IDH2, IGLL5, ITGB1, JUP, KLHL41, KNG1, LAP3, LASP1, LDHB, LMCD1, LMOD1, LTBP2, LUM, MAP2K1, MFAP4, MFGE8, MRC2, MRPL38, MYH10, MYL6, NUCKS1, OGN, PALMD, PCMT1, PDLIM7, PFKM, PGAM1, PGAM2, PGM1, PGP, PLS3, PLXDC2, POPDC2, POSTN, PPP2R2A, PRELP, PRR12, PTMS, RBP4, SAA1, SEPTIN5, SEPTIN7, SEPTIN8, SERPINA4, SERPINC1, SERPIND1, SERPINF1, SERPINF2, SLC1A3, SOD3, SRL, SRM, TAGLN, TAGLN2, TF, TGFBI, TLN1, TMSB4X, TNXB, TOM1L2, TPT1, TTR, TUBB, TXNDC5, VCAN, VWF, ZGRF1
